Paper: PMC10022535
Gene lists read by software from the paper's tables and supplementary files (Rummagene). Names were converted to human gene symbols, whatever the organism studied; row order is not kept.

Column: v1.xml-Table_1-Gene_s
Genes (17): CDK5RAP2 AUTS2 TREX1 RAB39B CHD8 NARS1 UBE3A MECP2 CACNA1C FMR1 CPAP TSC2 ACTL6B WDR62 TCF4 PTEN HEXB
